Paper: PMC9915822
Source: Rummagene, which extracts columns of genes from supplementary tables. Genes are given as human symbols even where the study used another organism, and not in the table's order.

Column: media-1.xlsx-iRBD_allele_analysis-Supplementary_Table_1_HLA_allele_analysis_in_iRBD; media-1.xlsx-iRBD_amino_acid_analysis-Supplementary_Table_3_HLA_amino_acid_analysis_in_iRBD; media-1.xlsx-LBD_allele_analysis-Supplementary_Table_5_HLA_allele_analysis_in_LBD; media-1.xlsx-LBD_amino_acid_analysis-Supplementary_Table_7_HLA_amino_acid_analysis_in_LBD
Caption: DRB1*11:01 and 11:04 as the same, the association of DRB1*11 was not significant (p=0.004, **Supplementary Table #1**)
Genes (7): HLA-A, HLA-B, HLA-C, HLA-DPB1, HLA-DQA1, HLA-DQB1, HLA-DRB1
